Paper: PMC6996670
Source: Rummagene, which extracts columns of genes from supplementary tables. Genes are given as human symbols even where the study used another organism, and not in the table's order.

Column: 6370386.f1.xlsx-Supplemental_table_1-Unnamed_1
Caption: S1. List of genes tested. S2. Variations of NGS. S3. Likely pathogenic variations. S4. Variations in GJB2 of normal individuals. S5. The patient's phenotype and the detected variants submitted to the ClinVar  Click here for additional data file
Genes (15): ACTG1 HARS2 CABP2 TRMU USH1G OTOA TMIE KARS1 SALL1 MT-CO1 COL9A1 POLR1D EDNRB POU3F4 KCNQ4

Column: 6370386.f1.xlsx-Supplemental_table_1-Unnamed_2
Genes (14): USH2A HGF RDX KCNE1 SALL4 POU4F3 PAX3 CCDC50 COL9A2 LOXHD1 CDH23 TPRN FOXI1 ALX3

Column: 6370386.f1.xlsx-Supplemental_table_1-Unnamed_3
Genes (14): PTPN11 CIB2 CEACAM16 LRTOMT GJB2 PRPS1 KCNQ1 ECM1 CHD7 PTPRQ SEMA3E HSD17B4 CRYM SIX1

Column: 6370386.f1.xlsx-Supplemental_table_1-Unnamed_4
Genes (13): GJB3 ELMOD3 SMPX SIX5 LARS2 SERPINB6 MARVELD2 CLDN14 HARS1 COCH PJVK GSDME FGF3

Column: 6370386.f1.xlsx-Supplemental_table_1-Unnamed_5
Genes (13): OTOF CLPP COL11A1 TECTA DIABLO PNPT1 MYO15A FGF8 STRC ESPN LHFPL5 HMX1 GJB6

Column: 6370386.f1.xlsx-Supplemental_table_1-Unnamed_6
Genes (13): COL11A2 CLRN1 HOXA2 ESRRB SLC26A4 DSPP LAMA3 MYO3A TMC1 DIAPH3 FGFR1 TBC1D24 MSRB3

Column: 6370386.f1.xlsx-Supplemental_table_1-Unnamed_7
Genes (13): EYA1 IL13 TMPRSS3 COL4A3 KCNJ10 MYH9 SLC26A5 FGFR3 MYO6 TCOF1 GIPC3 MYH14 COL2A1

Column: 6370386.f1.xlsx-Supplemental_table_1-Unnamed_8
Genes (13): EYA4 COL4A4 MITF ADGRV1 MYO7A SLC17A8 KRT9 TNC TSPEAR NDP FLNA DIAPH1 SNAI2

Column: 6370386.f1.xlsx-Supplemental_table_1-Unnamed_9
Genes (13): PCDH15 MYO1A WFS1 TRIOBP SOX10 GRHL2 PABPN1 COL4A5 SEC23A GPSM2 P2RX2 WHRN FREM1

Column: 6370386.f1.xlsx-Supplemental_table_1-Unnamed_10
Genes (13): GRXCR1 POLR1C TIMM8A ILDR1 BSND RPGR EDN3 PDZD7 COL4A6 TJP2 GATA3 NF2 USH1C

Column: 6370386.f1.xlsx-Supplemental_table_2-Gene_symbol
Genes (99): PCDH15 TECTA HSPA1A HSPA1L ATP6V0E2 P2RX2 TRIOBP HMX1 COL2A1 CCDC50 MYO6 USH2A COL9A1 OTOGL COL1A2 TCIRG1 COL9A2 CDH23 SALL4 ILDR1 EDNRB GJB2 WFS1 LARS2 TCOF1 MPZ SALL1 SIX5 ADGRV1 CAT COL1A1 ATP6V0A2 GSDME DIAPH3 RPGR LAMA3 FXN PDZD7 SEMA3E DSPP EYA1 MYO15A OTOA PROKR2 ESRRB GRIA3 COCH GRHL2 MYH9 KARS1 TMIE COL11A1 COL11A2 KCNE1 CLRN1 FREM1 TJP2 ATP6V0A4 ATP6V1C2 NEFL BSND SOX10 PCDH9 PAX3 FGFR3 HSPA1B ATP6V0B NDRG1 MYH14 POU3F4 TNC TMC1 LOXHD1 COL4A4 CABP2 MYO7A ECM1 OPA1 KCNQ4 WHRN ACTG1 HGF USH1C MYO3A MYO1C OTOF STRC TPRN HSD17B4 PTPRQ SERPINB6 KRT9 ELMOD3 COL4A3 TMPRSS3 CEACAM16 OTOG COL4A6 FOXI1

Column: 6370386.f1.xlsx-Supplemental_table_2-AA_change
Genes (98): CABP2 TCOF1 ATP6V0E2 TMC1 HSD17B4 KCNQ4 ATP6V0A4 MYO1C ATP6V1C2 SALL1 ATP6V0B SALL4 COL1A1 CEACAM16 CDH23 DIAPH3 GRIA3 FXN ACTG1 HGF COL4A6 MYO15A TPRN BSND SOX10 POU3F4 HSPA1A MYO7A GJB2 TMPRSS3 COCH SIX5 TMIE GSDME FREM1 OTOGL COL4A3 RPGR CCDC50 FOXI1 PTPRQ PCDH9 WFS1 TJP2 COL9A1 EDNRB SERPINB6 OTOG USH2A KRT9 COL9A2 STRC MYO3A MPZ ATP6V0A2 OTOF DSPP COL1A2 HMX1 SEMA3E PCDH15 COL2A1 LAMA3 FGFR3 ADGRV1 HSPA1B USH1C COL11A1 LARS2 OPA1 COL11A2 MYH9 TECTA PDZD7 CAT P2RX2 LOXHD1 KCNE1 TRIOBP ECM1 ILDR1 TNC KARS1 PAX3 NDRG1 CLRN1 ELMOD3 NEFL PROKR2 HSPA1L OTOA WHRN MYH14 ESRRB GRHL2 TCIRG1 COL4A4 EYA1

Column: 6370386.f1.xlsx-Supplemental_table_2-Unnamed_65
Genes (57): COL9A1 OTOA OTOG ILDR1 KARS1 TMPRSS3 CDH23 NDRG1 SEMA3E MYH14 COL11A2 MYO1C KCNE1 CCDC50 NEFL COL4A6 COCH DIAPH3 LOXHD1 FOXI1 GSDME PCDH9 ECM1 ATP6V1C2 FGFR3 TRIOBP HGF COL2A1 COL11A1 OPA1 ATP6V0E2 FXN P2RX2 EYA1 KCNQ4 SERPINB6 HSD17B4 PAX3 EDNRB USH1C CLRN1 TCOF1 FREM1 WHRN LAMA3 OTOF ATP6V0A4 WFS1 ACTG1 USH2A SALL1 GRIA3 ELMOD3 PCDH15 TJP2 TCIRG1 MYO7A

Column: 6370386.f1.xlsx-Supplemental_table_2-Unnamed_70
Genes (34): COL11A2 EDNRB FXN OTOA ATP6V0A4 ECM1 P2RX2 ELMOD3 PAX3 LOXHD1 COL4A6 CLRN1 ILDR1 CDH23 KCNE1 TCOF1 USH1C WHRN OPA1 COL11A1 LAMA3 SERPINB6 TMPRSS3 MYH14 ATP6V0E2 DIAPH3 EYA1 FGFR3 TJP2 MYO1C OTOF GSDME HSD17B4 PCDH15

Column: 6370386.f1.xlsx-Supplemental_table_2-Unnamed_75
Genes (20): P2RX2 TJP2 KCNE1 DIAPH3 TCOF1 OTOF COL4A6 COL11A1 TMPRSS3 PCDH15 PAX3 SERPINB6 EYA1 EDNRB OPA1 ELMOD3 HSD17B4 LAMA3 LOXHD1 CDH23

Column: 6370386.f1.xlsx-Supplemental_table_2-Unnamed_80
Genes (13): P2RX2 PCDH15 KCNE1 TCOF1 PAX3 OPA1 SERPINB6 OTOF HSD17B4 CDH23 EYA1 TJP2 COL4A6

Column: 6370386.f1.xlsx-Supplemental_table_2-Unnamed_85
Genes (9): OPA1 TCOF1 PCDH15 P2RX2 EYA1 PAX3 TJP2 KCNE1 SERPINB6

Column: 6370386.f1.xlsx-Supplemental_table_2-Unnamed_90
Genes (6): PCDH15 PAX3 SERPINB6 OPA1 KCNE1 P2RX2

Column: 6370386.f1.xlsx-Supplemental_table_2-Unnamed_95
Genes (5): PAX3 SERPINB6 PCDH15 OPA1 KCNE1

Column: 6370386.f1.xlsx-Supplemental_table_3-Gene_symbol; 6370386.f1.xlsx-Supplemental_table_3-AA_change
Genes (7): EYA1 PCDH15 KARS1 GJB2 MYO15A ESRRB COL4A4
